Paper: PMC8943973
Gene lists read by software from the paper's tables and supplementary files (Rummagene). Names were converted to human gene symbols, whatever the organism studied; row order is not kept.

Column: 12882_2022_Article_2736.nxml--Gene_name
Caption: From the quantitative proteomic analyses we identified a total of **2**  List of the proteins with fold change above 1.5 between progressive and non-progressive IgAN. Only significantly changed proteins in listPOSTNCTSGFLNCHSPB6SEC24ACPA3LCP1HIST2H3AHEXBA2MIGLC2COL15A1BTDLCN2METTL7BFCGRTPEBP4OGNGGHGTSH
Genes (18): A2M, BTD, COL15A1, CPA3, CTSG, FCGRT, FLNC, GGH, H3C15, HEXB, HSPB6, LCN2, LCP1, OGN, PEBP4, POSTN, SEC24A, TMT1B

Column: 12882_2022_2736_MOESM1_ESM.docx-0-Gene_names
Caption: pathways related to mitochondrial translation, immune response and protein synthesis were the enriched pathways (**Supplemental data**)  Additional file 1: Supplemental Table 1. EMT proteins found in the dbEMT 2.0 database (http://dbemt.bioinfo-minzhao.org/download.cgi). Fold change and p-value for difference progressivevs non-progressive IgAN
Genes (14): CDC42, EML4, FBLN5, GLO1, GLRX, GSN, LCN2, PARP1, PCMT1, PEBP1, PEBP4, POSTN, PRKAA2, YWHAZ
